Source: Rummagene, which extracts columns of genes from supplementary tables. Genes are given as human symbols even where the study used another organism, and not in the table's order.

Genes (10): BST2 COL6A2 CTSL GAPDH HNRNPA3 MAP3K8 MYC PSMA4 RBM8A TPT1
Column: Table_1.xlsx-Sheet1-GENE_ID
Caption: used for RT-qPCR reaction. and normalized with GAPDH. All primer sequences are detailed in **Supplementary Table 1**  Click here for additional data file

Paper: PMC10070687
